Source: Rummagene, which extracts columns of genes from supplementary tables. Genes are given as human symbols even where the study used another organism, and not in the table's order.

Genes (8): CCL21, CCL27, F11R, GAPDH, ICAM1, ICAM2, SELP, VCAM1
Column: cells-11-01055.nxml--Gene_Name
Caption: [23]. All primers were designed by ourselves except for TGF-B1 [38] and CD200 [39] (**Table 3**)  Primers used in qRT-PCR analysisCCL21CCL27CD62PCD54VCAM1ICAM2F11RTGFBeta1CD200/OX2CD157/BST1PodoplaninProx1GAPDH

Paper: PMC8947338
